Source: Rummagene, which extracts columns of genes from supplementary tables. Genes are given as human symbols even where the study used another organism, and not in the table's order.

Genes (13): EGF, GPX4, HGF, FZD4, SOD1, BAX, LRP6, IGF1, CAT, BMP4, SHH, BMP2, IGF1R
Column: main.nxml-Table_6-Genes

Genes (57): GLDC, CPHXL2, HSD11B2, SSTR2, TNF, WIPF3, MOV10L1, RSPO2, RFLNA, ATP1A2, FGFBP1, SLC13A3, CFAP91, SH3TC2, JAKMIP2, C1QL3, FGR, ZG16, TM6SF2, CBR1, ANKDD1A, LRRC74B, PRSS56, MEGF10, KATNAL2, NYX, PCDH9, RGS9, ZFP2, EBF1, KRT15, KLHL40, PADI3, IGFL1, CA14, OVGP1, PNMT, KRT19, FHAD1, MTIF2, DOK2, PLEKHS1, GPR149, RAB17, GALNT15, TCF21, AMPD1, ACTL6B, KIF19, CLEC18A, CILP, DEPP1, IHO1, TBK1, ABCA12, GPR50, MFSD2A
Column: mmc1.docx-1-Gene_names

Genes (74): CHRDL2, HOXD1, HSF5, CD14, SERPINB2, GLP2R, ACP3, SAMSN1, CHRD, HORMAD2, RIMKLA, CD38, S100A12, MIF, KCNJ4, CXCL8, IL11, CCNO, MMP3, EMX2, HRK, AQP5, DKK1, GREB1, GLS2, MEOX1, RGS4, DHRS2, AOX1, OTOGL, CA12, SLC7A11, SEL1L3, TEK, NAPSA, ABCG1, CDHR4, RBPJL, GCG, SHCBP1L, IL1RN, CP, COL2A1, GPR3, CLEC4E, HK2, RSAD2, LY6H, HOXB9, GP5, GJB2, DBX2, SLC13A1, CSF3, ETV1, PLXDC1, PRSS16, HGF, NR4A3, WFDC3, DOK5, CHI3L2, ENTREP2, TMEM132E, SLU7, CALB2, NTNG2, AREG, NR1H4, CCDC175, FGL1, RTBDN, CD53, PKD1L3
Column: mmc1.docx-1-Gene_names_1

Paper: PMC12664061
